Gene lists read by software from the paper's tables and supplementary files (Rummagene). Names were converted to human gene symbols, whatever the organism studied; row order is not kept.

Genes (26): HTR1D, GRHL3, WNT4, RHD, GABRD, EPHA2, MIB2, TCEA3, HES5, DRAXIN, PRAMEF7, PRAMEF14, TNFRSF1B, TNFRSF14, HES2, ANKRD65, CALML6, ESPN, PRAMEF8, MEGF6, CFAP74, PRAMEF4, PRAMEF1, DHRS3, RSRP1, ALPL
Column: sciadv.adq1724_sm.pdf-7-Gene_name

Genes (29): BTBD19, OPRD1, RHBDL2, KCNA2, PALMD, DNAI3, FNDC5, JUN, AMY2B, DENND2D, DNAJC6, GJB5, TTC39A, COL24A1, DYNLT4, GADD45A, SESN2, CFAP144, PLK3, PODN, POU3F1, ELAPOR1, PLPPR5, BEND5, PTPRU, KCNC4, MSH4, ARMH1, SLC1A7
Column: sciadv.adq1724_sm.pdf-8-EXTL1

Genes (24): NPL, H4C14, PHLDA3, TXNIP, NHLH2, NR1I3, NECTIN4, PPFIA4, H2BC21, XCL1, TENT5C, ELF3, PLEKHA6, MR1, INKA2, NHLH1, F11R, BTG2, BNIPL, ILDR2, NMNAT2, PKP1, H2BC18, POLR3GL
Column: sciadv.adq1724_sm.pdf-9-PIFO

Genes (30): XDH, EPAS1, SLC60A1, PCNX2, UCN, ANXA4, LBX2, CIMIP6, ARHGAP25, ATF3, C1orf115, CNTN2, CCDC85A, PLD5, HHAT, SIPA1L2, ITPKB, TP53I3, TGFA, DUSP10, CDC42EP3, LRATD1, LBH, ANKRD53, TRIB2, EML6, CIMIP5, TRIM67, FOSL2, CYP1B1
Column: sciadv.adq1724_sm.pdf-10-AL512306_2

Genes (32): GPR155, NABP1, CXCR4, NGEF, UNC80, CATIP, GRIP2, SRGAP3, CASP10, PTPRN, SNORC, HRH1, FOXI3, C2orf66, GAD1, ERFE, SLC40A1, ACVR1C, STAT4, RAB6D, RETSAT, DQX1, FOXD4L1, GBX2, SLC6A11, NPPC, FBLN2, KLHL30, CRACDL, SCG2, TMEM182, ASIC4
Column: sciadv.adq1724_sm.pdf-11-AC005041_3

Genes (27): SEMA3G, TF, SLC35G2, SLC38A3, EOMES, IMPG2, DNAH12, SLC15A2, FILIP1L, C3orf52, FRG2C, CD47, SEMA3B, PRICKLE2, CFAP44, TGFBR2, UCN2, PLCD1, PLCL2, GRM2, GATA2, HCLS1, GPX1, PLCXD2, AMT, SLC22A14, INKA1
Column: sciadv.adq1724_sm.pdf-12-RHBDF1P1

Genes (33): HERC5, LIMCH1, SCD5, SORCS2, IL12A, ZBBX, CPEB2, HPSE, AREG, RARRES1, CLDN16, MSANTD1, MUC20, LRRC66, SLC34A2, IGFBP7, IL1RAP, FAM43A, ZMAT3, RNF212, NIPAL1, ANKUB1, IDUA, CLDN11, NSG1, EPHB3, CYTL1, CLDN1, PARM1, SPATA18, LAMP3, BCL6, SLC4A4
Column: sciadv.adq1724_sm.pdf-13-FOXL2

Genes (24): TAF11L11, H3Y2, ANKRA2, TSPAN5, CFAP96, OTULINL, PLK2, TLR2, FAM241A, MAST4, EDNRA, NPNT, SLC6A3, SPOCK3, PITX2, GRAMD2B, FHDC1, ELL2, PALLD, NKD2, FST, H3Y1, CMBL, CFAP90
Column: sciadv.adq1724_sm.pdf-14-NAP1L5

Genes (26): IRF1, SLIT3, TGFBI, PCDHB3, FGF18, PCDHB10, PCDHB7, H2BC6, FAXDC2, BTN3A2, CD83, H2BC4, PCDHB14, HBEGF, H2BC5, P4HA2, H4C8, CYFIP2, H2BC8, BTN3A1, PCDHB4, SRA1, BTN3A3, H1-2, PXDC1, RBM24
Column: sciadv.adq1724_sm.pdf-15-ACSL6

Genes (28): HLA-DOA, HLA-B, POLH, TMEM63B, DRC5, COL11A2, H2AC11, LGSN, DEF6, H2AC13, HLA-C, ETV7, NT5E, SH3BGRL2, PTP4A1, MAPK13, H2BC11, PTCHD4, MYO6, IP6K3, KLHL31, HLA-DMB, IMPG1, CDKN1A, H4C9, C2, SLC25A27, H2BC15
Column: sciadv.adq1724_sm.pdf-16-AL021807_1

Genes (30): TMEM130, ULBP2, SLC2A12, CCDC146, PTPRK, SFRP4, SPACDR, SLC26A5, TRAF3IP2, GTF2IRD2B, TRIM73, VPS37D, ALDH8A1, GNGT1, PPP1R14C, ULBP1, MTURN, ACHE, TRIM74, ADCYAP1R1, SESN1, ELMO1, FRMD1, INHBA, SERPINE1, RFPL4B, IGFBP3, LSMEM1, CREB5, SPDYE12
Column: sciadv.adq1724_sm.pdf-17-Z98200_2

Genes (30): NHSL2, KLF8, TSPYL2, EPHB6, LRRC4, PTN, NAP1L3, CLEC2L, GARIN1A, EFNB1, KLF14, PIM2, TIMP1, HMGN5, CPA4, GPR143, CALD1, SSU72L6, ITM2A, SAT1, PRRG1, SRPX, KLHL4, PODXL, MAGEE2, RTL5, SHROOM2, KCND1, ZNF425, CSF2RA
Column: sciadv.adq1724_sm.pdf-18-TSPAN12

Genes (26): MORC4, KCNS2, ANK1, SLITRK4, TNFRSF10A, SMIM10L2A, ZFP92, NUP62CL, PNCK, SLC35G5, ZCCHC12, CLIC2, TNFRSF10D, HTRA4, PHYHIP, ADHFE1, GAB3, TSC22D3, GFRA2, PLXNB3, MATN2, FABP4, BGN, INTS6L, TNFRSF10B, TP53INP1
Column: sciadv.adq1724_sm.pdf-19-AL021308_1

Genes (23): MAFA, TRPM6, DOCK8, NXNL2, ENHO, ADGRB1, GLIPR2, RSPO2, S1PR3, NTRK2, GABBR2, VLDLR, SPATA31F1, IGFBPL1, ACER2, TG, ARC, NDRG1, IQANK1, CNTFR, EPPK1, LRATD2, AQP3
Column: sciadv.adq1724_sm.pdf-20-CTHRC1

Genes (33): NR5A1, ANGPTL2, PAPPA, TRPM5, DBH, PLPPR1, RALGDS, ABCA1, WHRN, NR4A3, SLC67A1, HPX, ABO, ASTN2, RNF208, PIDD1, RIC3, MAMDC4, SARDH, PALM2AKAP2, COL5A1, BRINP1, UBQLNL, ZNF79, IFITM10, TNNT3, MUC6, LHX3, FRRS1L, EPS8L2, CYSRT1, AK1, PTGES
Column: sciadv.adq1724_sm.pdf-21-COL15A1

Genes (25): NADSYN1, RHOD, MS4A15, FOSL1, AMOTL1, CREB3L1, CARNS1, SYT13, ABTB2, CABP4, SYTL2, AMPD3, CD82, VWCE, AGBL2, C11orf96, PRSS23, GALNT18, USH1C, TRIM48, SHANK2, ARHGAP42, PTPN5, ROM1, SNX32
Column: sciadv.adq1724_sm.pdf-22-ADM

Genes (26): KLLN, VSIR, ACTA2, BAMBI, ESAM, TP53AIP1, SPAG6, FAM13C, DSCAML1, C11orf87, FEZ1, FAS, C1QL3, CDHR1, PLAU, MMRN2, MMP12, PPP1R3C, SCN3B, EGR2, ITIH5, JCAD, IL10RA, CCDC3, SCN4B, ARHGAP20
Column: sciadv.adq1724_sm.pdf-23-BIRC3

Genes (26): MFAP5, TSPAN11, ELOVL3, ADAM12, ITGB7, CRTAC1, TCERG1L, FRG2B, RND1, TLL2, CHST15, CPXM2, GPRC5A, MUC19, C1R, CACNA1C, FANK1, KLRD1, LOXL4, INSYN2A, CYP2C9, HOXC13, VDR, HSPA12A, NKX1-2, PTHLH
Column: sciadv.adq1724_sm.pdf-24-CYP2C19

Genes (32): DRAM1, THSD1, RASAL1, CCDC38, ATP8A2, TAC3, RGCC, TRPV4, ISCU, RIMBP2, GJA3, CDX2, TMEM132B, PTPRQ, N4BP2L1, CPM, DGKA, MDM2, BTG1, MAB21L1, TCP11L2, DCLK1, TRIAP1, PMEL, MORN3, GLS2, RASL11A, LACC1, HS6ST3, CAPS2, NOPCHAP1, SIRT4
Column: sciadv.adq1724_sm.pdf-25-GPR84

Genes (27): TUNAR, ADSS1, PGF, SPATA7, SUSD6, SLC8A3, F10, DEGS2, JPH4, TMEM253, ABHD4, CHGA, DACT1, AMN, SLC24A4, HHIPL1, PROX2, FBLN5, DIO2, GAS6, NALF1, ESRRB, TMEM229B, KCNK10, TGM1, PNP, FOS
Column: sciadv.adq1724_sm.pdf-26-DOCK9-DT

Genes (21): ADAMTS7, SOCS1, GRAMD2A, GOLGA8R, NMB, SCG5, JAG2, ARRDC4, CLDN9, PRSS27, ISG20, IGDCC4, CTXND1, ENTREP2, ALDH1A3, VASN, RGMA, AP3B2, CHRNA7, BNC1, TM6SF1
Column: sciadv.adq1724_sm.pdf-27-AHNAK2

Genes (26): YPEL3, ATP1B2, ORAI3, ZNF469, CRISPLD2, HAS3, DNAAF1, ATP2A3, SCARF1, RRAD, ASGR1, ITGAL, TRPV3, SLC52A1, IL4R, PLA2G10, SMTNL2, ABCC11, NTN1, SHBG, CA7, DPEP3, CIBAR2, CDH8, SAT2, CDH3
Column: sciadv.adq1724_sm.pdf-28-NPIPB2

Genes (24): OMG, MYCBPAP, HS3ST3B1, MYO15A, ABCC3, TVP23C, GJD3, TTLL6, PHOSPHO1, PLXDC1, KRT19, ALDH3A1, HOXB13, SLFN5, WFIKKN2, TBX21, EPN3, CCL3L1, SLC6A4, LYRM9, AOC2, RASD1, HAP1, NATD1
Column: sciadv.adq1724_sm.pdf-29-AC005291_2

Genes (24): PMAIP1, CELF4, MYOM1, GRIN2C, CD226, SALL3, MYO15B, ABCA9, ANKRD29, SMAD7, CD7, CCDC68, TUBB8B, FBXO15, TEX14, ST6GALNAC2, ABCA6, EBF4, SECTM1, PTPRM, METRNL, PPM1D, FDXR, PSTPIP2
Column: sciadv.adq1724_sm.pdf-30-NOG

Genes (27): MAFB, PLCB4, PROCR, PLTP, DUSP15, SGK2, GRIN3B, EBI3, SULF2, WFDC2, FOXS1, NEURL2, DOK5, FUT3, PLIN5, COL20A1, ZSWIM3, TINCR, NKAIN4, HCK, MAP1LC3A, PLK5, LPIN3, CHGB, PRSS57, AZU1, PRNP
Column: sciadv.adq1724_sm.pdf-31-AL109976_1

Genes (31): PODNL1, WDR87, LYPD5, IQCN, TM6SF2, RELB, BBC3, FOSB, ZNF404, PDE4C, KANK3, HIF3A, APOE, ZNF540, TYROBP, SBSN, C19orf38, GDF15, PLA2G4C, CEACAM1, ZNF383, NCAN, ZNF223, KCNK6, CAPN12, TSLIG3C, TMEM91, CATSPERG, RINL, NTN5, TNFSF9
Column: sciadv.adq1724_sm.pdf-32-CAPS

Genes (21): RFPL4A, APOL2, SACK1F, ELFN2, EMID1, CGB7, C19orf18, NLRP4, DHDH, APOBEC3G, APOBEC3C, C22orf23, RFPL4AL1, TMC4, KCNA7, ZSCAN4, SMTN, GAL3ST1, GGT1, ZNF280A, LIF
Column: sciadv.adq1724_sm.pdf-33-FUT2

Genes (21): H2AC20, RUMY3, BIK, PSRC1, RSPH1, ORC1, LIN28A, CSDC2, SLC6A9, PHGDH, CHADL, HNRNPR, CDC20, MEI1, DDR2, FCRLB, E2F2, ICOSLG, RUMY4, CRYBG2, WNT7B
Column: sciadv.adq1724_sm.pdf-34-MCHR1

Genes (20): VASH2, ASPM, CENPA, CAMKV, DPPA2, POTEJ, SGO2, STAG1, MCM2, POTEE, CAMK2N2, CENPF, KIF14, BUB1, NUP35, SMC4, OTOL1, MCM6, PLCH1, DPYSL5
Column: sciadv.adq1724_sm.pdf-35-SMG7-AS1

Genes (23): H2AC14, CYP51A1, CENPE, PLK4, MCM7, HMGCS1, SOWAHA, POLA1, ZBTB12, MDC1, DUSP9, TINAG, INSIG1, MCM3, HMMR, TTK, BDH1, PFKFB1, NOS3, VGF, FAT2, KLB, LMNB1
Column: sciadv.adq1724_sm.pdf-36-ACAP2-IT1

Genes (25): PCYT2, PAQR4, STAC2, SLC2A4, MT1E, PKMYT1, MEOX1, BUB1B, PLK1, MEIOB, PIF1, FASN, GINS2, PYCR1, ATP10A, RBL1, TUBB1, PRC1, ARHGAP11A, WDR76, SRSF1, TRIM47, MT1F, FSIP1, DLGAP5
Column: sciadv.adq1724_sm.pdf-38-FRMD6-AS1

Genes (20): CBS, POLD1, MAMSTR, DNMT1, MATK, PALM3, WDR4, SIGLEC11, MTFP1, ADM5, C20orf204, PRMT1, H1-0, KISS1R, MCM5, GFY, RAVER1, RNASEH2A, UHRF1, LILRB3
Column: sciadv.adq1724_sm.pdf-39-SLCO4A1

Paper: PMC11864178
